Paper: PMC8355128
Source: Rummagene, which extracts columns of genes from supplementary tables. Genes are given as human symbols even where the study used another organism, and not in the table's order.

Column: 41598_2021_Article_95695.nxml--Protein_symbol
Caption: To shortlist the more representative features, a 30% frequency threshold, frequently used in such analyses**2**  List of the 20 top most significant differentially excreted CRS peptidesCOL4A1COL9A3COL5A1B2MMGPCOL19A1COL4A3FGACOL1A1COL1A2APOA1COL3A1COL5A2COL5A3
Genes (14): COL5A2 COL1A1 COL4A3 COL9A3 COL5A3 COL3A1 COL4A1 MGP COL19A1 FGA COL1A2 B2M COL5A1 APOA1

Column: 41598_2021_95695_MOESM1_ESM.xlsx-Table_S1-Unnamed_2
Caption: a final list of 559 differentially excreted peptides (see Fig. 1a and Supplementary Table **S1**)  Supplementary Tables
Genes (98): IRF6 KCNB1 COL5A1 KRT10 COL16A1 CFB COL14A1 F2 COL3A1 COL7A1 COL19A1 UBAP1L COL4A1 COL1A1 ITIH4 COL8A1 IL1RN SPP1 B2M PEF1 COL18A1 COL25A1 SECTM1 CLU CHGB CFAP74 COL4A4 COL15A1 HSPB1 COL4A2 SAA1 FXYD2 HUWE1 COL1A2 AHSG UMOD ATG12 S100A9 COL26A1 GAPDH ANXA1 FGA COL13A1 A1BG COL11A2 COL2A1 COL6A5 APOA4 IGF2 PCDH9 MASP2 COL6A2 MGP COL11A1 COL8A2 CD99 COL17A1 POTEF HBA1 COL28A1 MMP24 TMSB4X ORM1 PI16 GSN CDH1 VGF MUC12 MYOCD COL22A1 KRT1 SERPINA1 APOA1 MEGF8 PIGR COL4A5 SAA2 COL4A3 KRT4 FGB LMAN2 COL9A3 COL4A6 FAT4 ROBO1 APOC3 COL5A2 MB COL9A2 SHANK1 FAT1 CD14 COL5A3 AZGP1 TUBB3 COL6A1 ALB S100A8

Column: 41598_2021_95695_MOESM1_ESM.xlsx-Table_S2-Unnamed_2
Caption: a final list of 559 differentially excreted peptides (see Fig. 1a and Supplementary Table **S1**)  Supplementary Tables
Genes (15): COL1A1 AHSG LMAN2 CFB FGA COL3A1 SPP1 FXYD2 CD99 PI16 SERPINA1 A1BG APOA1 ALB B2M

Column: 41598_2021_95695_MOESM1_ESM.xlsx-Table_S3-Unnamed_2
Caption: a final list of 559 differentially excreted peptides (see Fig. 1a and Supplementary Table **S1**)  Supplementary Tables
Genes (64): S100A8 MEGF8 PCDH9 MB F2 COL6A1 COL14A1 MYOCD COL4A5 GSN COL11A1 POTEF FGB ITIH4 COL2A1 TUBB3 KCNB1 KRT10 B2M ANXA1 COL15A1 KRT4 IL1RN SPP1 COL5A2 COL5A1 UMOD SERPINA1 COL1A1 PEF1 COL9A2 COL8A2 ORM1 S100A9 COL1A2 FGA APOC3 MASP2 COL18A1 COL6A2 HSPB1 COL11A2 COL17A1 APOA4 COL19A1 COL5A3 CLU FAT1 GAPDH AHSG CHGB SAA2 MGP COL28A1 COL4A6 COL4A1 COL16A1 TMSB4X COL4A3 COL22A1 COL9A3 HBA1 COL25A1 COL3A1

Column: 41598_2021_95695_MOESM1_ESM.xlsx-Table_S4-Unnamed_2
Caption: a final list of 559 differentially excreted peptides (see Fig. 1a and Supplementary Table **S1**)  Supplementary Tables
Genes (59): FAT4 KRT1 COL18A1 B2M CD14 ROBO1 COL16A1 FGA COL6A5 COL5A2 FXYD2 SAA1 COL2A1 SHANK1 ITIH4 COL19A1 PIGR SECTM1 COL22A1 S100A9 AZGP1 COL4A1 MUC12 COL7A1 COL14A1 VGF IRF6 UBAP1L CFAP74 COL3A1 COL28A1 COL4A3 COL26A1 COL1A2 ATG12 COL5A1 COL5A3 SERPINA1 CLU IGF2 COL1A1 LMAN2 CDH1 APOA4 SAA2 COL4A4 COL4A6 COL6A1 COL8A1 TMSB4X COL11A1 UMOD HUWE1 MMP24 CD99 COL13A1 COL4A2 COL11A2 COL4A5

Column: 41598_2021_95695_MOESM1_ESM.xlsx-Table_S5-Supplementary_Table_S5_List_of_the_protein_precursors_which_were_found_only_in_CRS_when_comparing_with_HF_and_CKD
Caption: a final list of 559 differentially excreted peptides (see Fig. 1a and Supplementary Table **S1**)  Supplementary Tables
Genes (26): CFAP74 VGF FAT4 SAA1 IGF2 COL8A1 AZGP1 MMP24 HUWE1 UBAP1L ROBO1 KRT1 COL26A1 SHANK1 COL7A1 COL4A2 ATG12 CD14 CDH1 IRF6 COL4A4 COL6A5 MUC12 SECTM1 COL13A1 PIGR
